Gene lists read by software from the paper's tables and supplementary files (Rummagene). Names were converted to human gene symbols, whatever the organism studied; row order is not kept.

Genes (44): ABI3BP ACTN1 ANGPT1 CADPS CCDC85A CD44 CERS6 CHI3L1 COL8A1 CP DAAM2 DCLK1 DGKB DPP10 DPYD DPYSL3 EMP1 GALNT15 GINS3 GPC6 GRIA1 KAZN L3MBTL4 MAN1C1 MAOB MAP1B MARCHF3 NAMPT NLGN1 PLCE1 PLEKHA5 PLXDC2 PRRX1 RGS6 SHISA9 SLC14A1 SLC38A1 SLCO3A1 SPARC STXBP5L TNC TSHZ2 VCAN WDR49
Column: 41588_2025_2167_MOESM2_ESM.xlsx-TableS4-Unnamed_25

Genes (44): ABLIM1 ACSBG1 ADCY2 ADGRV1 CABLES1 CACNB2 CADPS CDH20 CLIP1 DPP10 EFEMP1 ERBB4 GABRB1 GINS3 GNA14 GPC5 HPSE2 IRAG1 LMO3 LRRC3B MAOB MAPK10 MGAT4C MGST1 NALF1 NAV3 NEBL NKAIN3 NRG3 NRXN1 NTM OPHN1 PAMR1 PITPNC1 PLEKHA5 PRKG1 RANBP3L RGS20 RGS6 RYR3 SORBS1 SPON1 TPD52L1 TRPM3
Column: 41588_2025_2167_MOESM2_ESM.xlsx-TableS4-Unnamed_26

Genes (50): ACSL1 ADAM28 AOAH APBB1IP ARHGAP15 ARHGAP18 ARHGAP24 ATP8B4 CD163 CD74 CHST11 CPM CTSB CYRIB DOCK2 DOCK8 ELMO1 FMN1 FRMD4A FRMD4B FYB1 IRAK3 KCNQ3 LRMDA LYN MAML3 MBP MEF2A MEF2C MERTK MSR1 MTSS1 MYO1F PELI1 PIK3R5 PLXDC2 PTPRC RBM47 RGS1 SGK1 SLC11A1 SLC16A10 SLC8A1 SLCO2B1 SPP1 ST6GAL1 TBXAS1 TGFBR1 TLR2 ZEB2
Column: 41588_2025_2167_MOESM2_ESM.xlsx-TableS4-Unnamed_27

Genes (50): ANK3 ARHGAP24 ATRNL1 CA10 CACNA1A CNTNAP2 CSMD1 CSMD2 CSMD3 CTNNA3 DCC DLGAP1 DMD DOCK10 DPP6 EDIL3 FGF14 GALNT13 GRIA1 GRIA3 GRIA4 GRID2 GRIK2 GRIN2B IL1RAPL1 KCNIP4 KHDRBS3 KIRREL3 LHFPL3 LRRC7 LRRTM4 LUZP2 MARCHF1 MBP MDGA2 MMP16 NLGN1 NRXN3 OPCML PCDH15 PTPRD RBFOX1 RYR2 SCN9A SLC44A5 SNTG1 SORCS1 SORCS3 SPOCK3 SYT1
Column: 41588_2025_2167_MOESM2_ESM.xlsx-TableS4-Unnamed_28

Genes (44): ACSS1 ADAMTS17 ARHGAP24 BRINP3 CABLES1 DGKG DLC1 DNM3 EPHA6 ETNPPL FLRT2 GRAMD1C GRM3 HIF3A HPSE2 KLHL32 LRRC4C MERTK MMD2 NRXN1 PDE3B PDE4D PDGFRB PDK4 PHACTR3 PLD5 PSD2 RERG RIMS1 RORB SGCD SLC1A2 SLC24A3 SLC25A18 SLC35D4 SLC6A1 SLCO1C1 SPON1 STOX1 TENM2 TMEM108 VAV3 WIF1 ZNF98
Column: 41588_2025_2167_MOESM2_ESM.xlsx-TableS4-Unnamed_29

Genes (44): ABTB3 ACTN2 ADAM12 AKAP12 ARRDC3 ARSJ CACNA1A CHD1L COL5A1 CREB5 CSMD2 DCBLD2 EMP1 FN1 GAP43 GBE1 GPR158 HOMER1 ITGA5 KCND2 KIF26B MACROD2 MYO1E MYOF NIBAN1 PDLIM7 PRICKLE1 RASAL2 RCAN2 RIMS2 SERPINE1 SETBP1 SLC4A7 SORCS3 SPOCD1 STK40 SVIL TET3 TGFBR2 TNC TPM1 VEGFA VMP1 WWTR1
Column: 41588_2025_2167_MOESM2_ESM.xlsx-TableS4-Unnamed_30

Genes (43): ACTN2 AFF3 ANKRD18A ARHGAP22 BACE2 CALN1 COL18A1 DPP6 DPYSL5 ENPP6 EPHB2 FBXO32 FGD4 GLCE GPR158 HIVEP3 KCTD8 LDB3 LRP2 LRRC63 MACROD2 MSRA NEGR1 NRXN1 PDE1A PDE4D PLEKHG1 RANBP17 RASGRF1 RASGRF2 RBFOX1 RGS7 SERPINI1 SGCD SLC13A3 SLC5A11 SORL1 STAT2 TMEM178A TNS1 TTLL5 ZDHHC14 ZDHHC20
Column: 41588_2025_2167_MOESM2_ESM.xlsx-TableS4-Unnamed_31

Genes (48): ACTB ACTG1 APOD APOE B2M CALM1 CLU CNP CRYAB CST3 DHFR EEF1A1 EIF1 ERMN FTH1 FTL GAPDH GFAP H3-3B HSPA2 MARCKSL1 MT-ATP6 MT-CO1 MT-CO2 MT-CO3 MT-CYB MT-ND1 MT-ND2 MT-ND3 MT-ND4 MT-ND5 NKX6-2 PEBP1 PPP1R14A PRNP PTMA RNASE1 SCD SELENOP SPARCL1 STMN1 TMSB4X TPPP TSC22D4 TUBA1A TUBB4A UBB UBC
Column: 41588_2025_2167_MOESM2_ESM.xlsx-TableS4-Unnamed_32

Genes (48): ABCA1 ABHD2 ADAM19 ADAMTS18 ANKH ARHGAP12 ARHGAP24 ARHGAP32 ARRB1 ATP8A2 BAALC BCAT1 BCL6 CAMK2D CDH19 CNDP1 DPY19L1 ETV5 GALNT15 GK5 GNG7 GPR158 HIVEP3 IGF1R INPP5F ITPKB LDLRAD3 LYST MAML3 NAV2 NRCAM NRG2 NRP2 PLD5 PTPRM RASAL2 RGS17 SAMD4A SEMA3C SH3BP5 SH3PXD2B SH3RF1 SLC6A6 SPRED1 TMOD2 UHRF2 VMP1 ZMIZ1
Column: 41588_2025_2167_MOESM2_ESM.xlsx-TableS4-Unnamed_33

Genes (42): ADARB2 ANO4 ARPP21 ASTN2 CCP110 CDH19 CNTNAP2 CSMD3 CTNNA2 CTNND2 DCC DYSF ERBB4 ESRRG FCHSD2 FIGN GRIA4 HHIP IMMP2L KAZN KCNAB1 KIF6 LAMA2 LRP6 LRRC7 NEDD4L NLGN1 NRXN3 NTRK2 OPALIN PALM2AKAP2 PBX1 PDZD2 PLXDC2 PPFIA2 PPP3CA ROR1 SLIT2 ST3GAL6 SVEP1 TIAM1 TMEM132C
Column: 41588_2025_2167_MOESM2_ESM.xlsx-TableS4-Unnamed_34

Genes (44): ACO1 APOL2 APOL6 BCL6 DDX60 DDX60L EIF2AK2 EPSTI1 ETV6 GBP1 GBP2 HERC5 HERC6 IFI16 IFI44 IFI44L IFI6 IFIH1 IFIT1 IFIT2 IFIT3 LAP3 LTBP1 MX1 NLRC5 PARP12 PARP14 PARP9 PNPT1 PSMB9 RIGI RNF213 RSAD2 SAMD4A SP100 SP110 STAT1 TAP1 TMEM140 TRIM22 TRIM5 TRIM56 WARS1 ZC3HAV1
Column: 41588_2025_2167_MOESM2_ESM.xlsx-TableS4-Unnamed_36

Genes (48): ADAM23 ATRNL1 BMPER CADPS CELF2 CNTN1 CSMD1 DSCAM EPHB1 FGF12 FGF14 FRMD4A FRY FYN GPC5 GPM6A GRIK2 ITPR2 KCNIP4 LHFPL3 LRRTM4 LUZP2 MAP2 MDGA2 MMP16 MPZL1 NALF1 NAV3 NRXN1 OPCML PCDH7 PLCB1 RAPGEF1 RASGEF1B SEMA5A SGCZ SH3RF3 SLC2A13 SMOC1 SOX6 TCF7L2 TMEM108 TMEM132B TMEM163 TNR TNS3 TRIO VCAN
Column: 41588_2025_2167_MOESM2_ESM.xlsx-TableS4-Unnamed_37

Genes (44): ABCA2 AFMID AGPAT4 ARHGAP22 ARHGAP23 BPTF CARNS1 CD22 CDK18 CERCAM CLIP2 CNDP1 COL18A1 CUX1 DNM2 DPYSL5 DSCAML1 EFHD1 FGFR2 GATAD2B GNAO1 GNG7 HIP1 INSR KAZN LDB3 LMTK1 MYO9B NDE1 OSBP2 PACS2 PHLDB1 POLR2F SEC14L5 SEMA3B SEMA4D SLC4A8 SLC5A11 SORCS2 SRCIN1 SREBF1 STAT2 TECPR2 ZDHHC20
Column: 41588_2025_2167_MOESM2_ESM.xlsx-TableS4-Unnamed_38

Genes (49): ABR AKAP13 AOAH APBB1IP ARHGAP15 ARHGAP24 ARHGAP26 BMP2K C3 CD74 CELF2 CHST11 CSF1R CSGALNACT1 CTSB DOCK2 DOCK8 FGD4 FKBP5 FMN1 FRMD4A FYB1 ITPR2 KCNQ3 LDLRAD4 LHFPL2 LRMDA MAML3 MEF2C MERTK MGAT4A MSR1 NPL PLXDC2 PTPRC RBM47 SAT1 SDK1 SFMBT2 SLC11A1 SLC4A7 SLC8A1 SLCO2B1 SORL1 ST6GAL1 TBXAS1 TNS3 UTRN ZFHX3
Column: 41588_2025_2167_MOESM2_ESM.xlsx-TableS4-Unnamed_39

Genes (47): ABTB2 ADAM33 ARHGAP5 BCAS1 BMPER CDK18 CRB1 ENPP6 EPB41L2 EPHB1 FAM13C FRMD4A FRMD4B FRMD5 FYN GNAI1 GNG2 GPR17 IGSF11 KCNS3 KIF21A MICAL3 MOB3B MTCL2 NFASC PARD3B PKP4 PLP1 PPP1R16B PRICKLE1 RAPGEF1 RASGEF1B SEMA4D SEMA5B SEMA6D SGCD SH3RF3 SIRT2 SLC44A1 ST18 TCF7L2 TMEM108 TMTC4 TNFRSF21 TNS3 WASF1 ZNF365
Column: 41588_2025_2167_MOESM2_ESM.xlsx-TableS4-Unnamed_40

Genes (49): ABCA1 ACSL1 ADAM28 APBB1IP ARHGAP15 ARHGAP24 ATP8B4 BNC2 CD163 CELF2 CTSB DOCK10 DOCK2 DOCK8 DPYD EPB41L3 FMN1 FRMD4A FTH1 FYB1 GLUL HK2 KCNQ3 KYNU LDLRAD4 MERTK MSR1 PIK3R5 PLXDC2 PRKAG2 PTPRC PTPRJ RAB31 RBM47 RNF149 RUNX1 SLC11A1 SLC16A10 SLC2A3 SLC8A1 SPP1 SRGN SYK TBXAS1 TNS3 VCAN ZEB2 ZFP36L1 ZNF331
Column: 41588_2025_2167_MOESM2_ESM.xlsx-TableS4-Unnamed_41

Genes (49): ABCB1 ADGRF5 ANGPT2 ANO2 CACNA1C CALCRL COL4A1 COL4A2 CPM DYSF EFNB2 EGFL7 ERG ESM1 FLT1 GALNT18 GRB10 HECW2 HSPG2 INSR ITGA1 ITGA8 IVNS1ABP KCNMA1 KCNQ1 KIAA1217 LDB2 MECOM NALF1 NHS NOX4 PDE3A PDGFD PLCL1 PLEKHG1 PLPP3 PLVAP PLXNA2 RCAN2 SAT1 SLC45A4 SLCO2A1 SNTB1 SPRY1 ST6GALNAC3 STC1 UNC5B VEGFC VWF
Column: 41588_2025_2167_MOESM2_ESM.xlsx-TableS4-Unnamed_42

Genes (47): ADAMTS6 ADGRG6 ADGRL3 ATP10A CCSER1 CDH11 CDH6 CFH CNTNAP3B CPD DACH2 ELOVL7 FN1 FRY GLIS3 IGF1R LHFPL6 LRRC1 MFSD2A MMRN1 MYRIP NEBL PAPSS2 PDZRN3 PLA2G4A PRICKLE2 RALGAPA2 RERG RTN1 RYR2 SAMD12 SLC1A1 SLC2A1 SLC38A5 SLC39A10 SLC7A1 SLC7A5 SLCO2B1 SOX5 ST6GAL1 STOX2 SYT1 TGFBR3 TLL1 TRPM6 TSHZ2 ZNF385D
Column: 41588_2025_2167_MOESM2_ESM.xlsx-TableS4-Unnamed_43

Genes (48): ADGRB3 ANK2 CADM2 CADPS CD44 CTNND2 DCBLD2 DMD DPP6 DST DTNA ERBB4 FRMD5 GPC6 GPM6A GPM6B GRIK2 KCNIP4 LRP1B LSAMP MAPK10 MEIS2 NAALADL2 NCAM1 NCAM2 NLGN1 NPAS3 NRCAM NRG3 NRXN1 NTRK2 PCDH9 PPP2R2B PRKCA PRKG1 PRRX1 PTPRZ1 ROBO1 SEMA5A SLC1A3 SLC35F1 SOX6 TENM4 TMEM178B TNC TNIK TRIM9 VEGFA
Column: 41588_2025_2167_MOESM2_ESM.xlsx-TableS4-Unnamed_44

Genes (50): ACTB APOO ATP5F1E CCDC85B CFL1 CLDN5 EEF1A1 GAPDH GNG11 IFI27 IFITM3 ITM2A MT-ATP6 OOEP PTMA RPL11 RPL13 RPL13A RPL15 RPL18 RPL19 RPL27A RPL28 RPL29 RPL3 RPL32 RPL41 RPLP1 RPLP2 RPS11 RPS14 RPS15 RPS18 RPS19 RPS2 RPS23 RPS24 RPS27A RPS29 RPS4X RPS6 RPS7 RPS9 S100A11 SERF2 SRP14 TMSB10 TMSB4X TPT1 VIM
Column: 41588_2025_2167_MOESM2_ESM.xlsx-TableS4-Unnamed_45

Genes (47): ADAMTS6 ARHGAP24 ARL15 CCDC85A COBLL1 CXCL12 DKK2 DLL4 EDN1 EFNB2 EGFLAM EVA1C EXOC6 FBLN5 GJA5 IGFBP3 ITPR1 KYNU LIMCH1 LMCD1 MAST4 MCTP1 MECOM NEBL NUDT4 PAPSS2 PCSK5 PDE3A PDZD2 PDZRN3 PGAP1 PLPP1 RALGAPA1 RFTN1 ROR1 SAT1 SEMA3G SETBP1 SLC1A4 SLC45A4 SLC7A11 SMAD6 SULT1B1 SYNJ2 THSD7A TOX2 VEGFC
Column: 41588_2025_2167_MOESM2_ESM.xlsx-TableS4-Unnamed_46

Genes (42): ADAMTS9 ARHGAP6 CACNA1C CCDC102B CCDC3 CDH6 COBLL1 CPM CYTH3 DGKB DLC1 DOK6 EBF1 ENPEP FAM13C FRMD3 GJC1 GPC5 GRM8 GUCY1A2 INPP4B ITGA1 JAG1 MCAM MEF2C MYO1B NRG3 PDE3A PDE7B PDGFRB PLXDC1 PRKG1 PRR16 RBM20 RGS5 RNF152 SLC38A11 SLIT3 SPECC1 TBX2 TRPC6 UACA
Column: 41588_2025_2167_MOESM2_ESM.xlsx-TableS4-Unnamed_47

Genes (46): ADCY2 ADGRL3 ADGRV1 ANK2 CADPS CHL1 CNTNAP3B CTNNA2 CTNND2 DTNA ERBB4 FMN2 FRMD5 GLIS3 GPC5 GPM6A KAZN KCNMA1 LRP1B LSAMP MAPK4 MGST1 NALF1 NAV2 NCAM2 NEBL NLGN1 NPAS3 NRCAM NRG3 NTNG1 NTRK2 PCDH9 PDE4B PPFIA2 PPP2R2B PRUNE2 PTPRZ1 RFX4 RNF19A SHISA9 SORBS1 SOX6 TENM4 TNC WWC1
Column: 41588_2025_2167_MOESM2_ESM.xlsx-TableS4-Unnamed_48

Genes (47): ABCA6 ABCA9 ADAM22 AFF3 ANKH BICC1 BNC2 C7 CELF2 CEMIP CLSTN2 COL11A1 COL6A3 COL8A1 CYP1B1 DCN DGKI FAP FHL2 FLRT2 FMNL2 FOXO1 GAS7 GLIS3 IGFBP5 ITGBL1 KIAA1755 LAMA2 LTBP2 NAALADL2 NALF1 NOX4 NTRK3 PAPPA PDZRN3 PID1 PLXDC2 PRICKLE1 RNF220 ROR2 SEMA3C SERPINE1 TENM4 TGFBR3 THBS2 THSD4 TMEM132C
Column: 41588_2025_2167_MOESM2_ESM.xlsx-TableS4-Unnamed_49

Genes (50): ACTB ACTG1 APOE B2M CD63 CD74 CFL1 CHCHD2 COL1A1 COL3A1 EEF1A1 FTH1 FTL GAPDH HLA-A HLA-DRA IFITM3 LGALS1 MT-ATP6 MT-CO1 MT-CO2 MT-CO3 MT-CYB MT-ND1 MT-ND3 MT-ND4 MT-ND5 PSAP PTMA RPL10 RPL13 RPL13A RPL15 RPL27A RPL28 RPL32 RPL7A RPLP1 RPS12 RPS19 RPS23 RPS9 S100A6 SPARC SPP1 TIMP1 TMSB10 TMSB4X TPT1 VIM
Column: 41588_2025_2167_MOESM2_ESM.xlsx-TableS4-Unnamed_50

Genes (50): ABCB1 ADGRL4 ANGPT2 ANO2 ARL15 CADPS2 CALCRL CDH13 CDH5 CLDN5 DACH1 DOCK4 DOCK9 ELMO1 EMCN ERG FLT1 GALNT18 GRB10 HSPG2 INSR ITGA8 LIMCH1 MAML3 MCTP1 MECOM NOX4 NR5A2 NRCAM PALMD PECAM1 PLCB1 PLEKHG1 PLXNA2 PREX2 PTCHD4 PTPRB RALGAPA2 RAPGEF1 RGCC RUNDC3B SAT1 SLC39A10 SPARCL1 ST6GALNAC3 SYT1 THSD7A TIMP3 TSHZ2 VWF
Column: 41588_2025_2167_MOESM2_ESM.xlsx-TableS4-Unnamed_51

Genes (41): ALCAM CCDC85A CNTN5 CNTNAP4 COBLL1 CPNE4 DACH1 DCC FOXP2 FSTL5 GRIK3 GRIP1 GRM8 HS3ST4 IL1RAPL2 KCNAB1 KCNH5 KCNH7 KCNT2 LRRK1 NRG1 PCDH15 PDE1C PDE4B PDZRN4 PLCXD3 POU6F2 PRKG1 PTCHD4 RARB ROBO2 RORB RXFP1 SLC22A10 SLC35F1 SLC44A5 TLL1 TOX TRHDE TSHZ2 VWC2L
Column: 41588_2025_2167_MOESM2_ESM.xlsx-TableS4-Unnamed_52

Genes (45): ACVR1C CA10 CBLN2 CDH13 CDH9 COL27A1 CUX2 DAB1 DGKB DGKG EPHA6 FAM135B GALNTL6 GNAL GNG2 GREB1L GRID2 GULP1 HHAT HS6ST3 ITGA9 KIAA1217 KIF26B MAML2 MAML3 MAP3K5 MEIS2 NDST3 PDE7B PDZD2 PPP4R4 PRKCA RASGRF2 RGS12 ROBO1 ROBO2 SLC12A8 SLC24A4 SLIT3 SMAD3 SPOCK3 STXBP6 TAFA1 THSD7A ZNF804A
Column: 41588_2025_2167_MOESM2_ESM.xlsx-TableS4-Unnamed_53

Genes (43): ACAP3 AP2A2 AQP4 B2M BDP1 BRSK2 CERS4 CHD5 CLU COL19A1 CST3 DHFR FTH1 FTL GAPDH GFAP GOLGB1 HSP90AA1 KCNQ2 KIFC2 MT-ATP6 MT-CO1 MT-CO2 MT-CO3 MT-CYB MT-ND1 MT-ND2 MT-ND3 MT-ND4 MT-ND5 MT3 PCNT PLEC PLP1 RAB11FIP3 RTN4RL1 SLC1A2 SLC1A3 SPP1 SRRM2 TIMM23B TMSB4X UBC
Column: 41588_2025_2167_MOESM2_ESM.xlsx-TableS4-Unnamed_54

Genes (49): ADAMTSL1 ALCAM ASIC2 ASTN2 BCL11B CDH6 CNTNAP3 DGKG DLC1 DSCAML1 FRAS1 FRMD3 GHR HS3ST4 HTR2C ITGA8 KCNIP1 KIAA1217 LHFPL3 LRMDA LUZP2 MEIS2 MGAT4C NREP PCDH11X PCDH11Y PCDH15 PCSK5 PDE4B PITPNC1 PRKG1 RBM20 ROBO1 ROBO2 RYR3 SDK1 SEMA3E SGCZ SORCS2 SPHKAP SULF1 TENM1 TENM3 TLE4 TRMT9B UST XKR4 ZFHX3 ZNF385D
Column: 41588_2025_2167_MOESM2_ESM.xlsx-TableS4-Unnamed_55

Genes (49): APLP1 ATP6AP1 ATP6AP2 ATP6V0B B4GAT1 BEX1 C1QTNF4 CALM1 CALM3 CALY CAMK2N1 CCK CREG2 EID1 FAIM2 FTH1 GAPDH HSP90AA1 HSP90AB1 ITM2C MT-CO1 MT-CO3 MT-CYB NAP1L3 NCDN NEFL NEFM NRGN PCSK1N PEBP1 PGRMC1 PNMA2 PPIA PRNP PSAP RPL15 SARAF SERINC1 THY1 TMEM59L TMSB10 TOMM20 TSPAN7 TSPYL1 TUBA1B TUBB2A UBB YWHAB YWHAH
Column: 41588_2025_2167_MOESM2_ESM.xlsx-TableS4-Unnamed_56

Genes (37): AFF2 ARHGEF28 CA10 CFAP299 CNTNAP3B COL5A2 CUX2 DACH1 FRAS1 GALNT14 GAREM1 GLIS3 GPC6 GULP1 HDAC9 INPP4B KCNH7 L3MBTL4 LAMA2 MARCHF1 NPAS3 NRG1 NTNG1 PDZRN4 PRKD1 RIT2 ROBO1 SGCD SGCZ SOX5 SPOCK3 SYNPR TAFA1 THSD4 TMEM163 USP43 ZNF804B
Column: 41588_2025_2167_MOESM2_ESM.xlsx-TableS4-Unnamed_57

Genes (45): ADAMTS6 ADARB2 ARPP21 ASIC2 CNR1 CNTNAP4 COL21A1 CXCL14 DSCAM FIGN GALNT13 GALNTL6 GRM7 HS6ST3 KCNIP4 KCNT2 L3MBTL4 LAMA3 LINGO2 LRFN2 MAPK4 MARCHF1 NELL1 NELL2 NFIB NKAIN3 OLFM3 PDE3A PLD5 PROX1 PTPRE RGS12 RGS6 RYR3 SEMA6D SHISA8 SLC22A3 SORCS1 SORCS3 SVEP1 SYNPR THSD7B TSHZ2 VIP VWC2L
Column: 41588_2025_2167_MOESM2_ESM.xlsx-TableS4-Unnamed_58

Genes (45): ABTB3 ADAMTS17 ADCY1 ADCY8 ALK CACNB4 CNTNAP3 CNTNAP3B COL4A2 DPP10 ELMO1 EPB41 ERBB4 FGF13 FMN1 GPC5 GPC6 GRIA4 HS6ST3 KIAA1217 LDB2 LUZP2 MYO16 MYO5B NDST3 NXPH1 PLCL1 PLCXD3 PPARGC1A PRKG1 ROR1 RUNX2 SAMD5 SDK1 SLC9A9 SLIT2 SOX5 SOX6 ST8SIA4 SULF1 TAFA2 TMEM132C TRPC4 TRPS1 ZNF804A
Column: 41588_2025_2167_MOESM2_ESM.xlsx-TableS4-Unnamed_59

Genes (49): ADAMTS19 BCL11A CACNA2D3 CDH12 CDH13 CDH8 CDH9 COL25A1 EPB41L2 GPC6 GRID2 GRIK1 GRIK3 GRIN3A GRM1 KIAA1217 KIF26B KIRREL3 LHFPL3 MAN1A1 MGAT4C NELL1 NETO1 NXPH1 PAWR PCDH11X PCDH11Y PCDH15 PCSK5 PDE1A PDE4B PDZRN4 PLCH1 PTPRT RALYL RELN RGS6 ROBO1 SHISA6 SLC8A1 SOX6 SST ST6GALNAC5 STXBP6 SYNPR TMTC2 TRHDE UNC13C WLS
Column: 41588_2025_2167_MOESM2_ESM.xlsx-TableS4-Unnamed_60

Genes (46): ADAMTSL3 ADARB2 ALK CACNA2D1 CCDC85A CDHR3 CNTNAP4 COBL DOCK10 EGFR EPHA3 EYA4 FBXL7 FGF13 FOXO1 FSTL5 GRIK4 HS3ST5 KIRREL3 KIT LAMP5 LINGO2 LUZP2 MAML3 MGAT4C MYO16 NFIB NRG1 NTNG1 PCBP3 PDZD2 PID1 PRELID2 PTCHD4 PTPRT RALYL RPH3A SGCZ SGK1 SLC8A1 SPHKAP SV2C TMEM132D TMTC2 TOX2 UNC13C
Column: 41588_2025_2167_MOESM2_ESM.xlsx-TableS4-Unnamed_61

Genes (48): ABLIM1 ADGRE5 ARAP2 ATP8A1 BCL11B CAMK4 CBLB CCDC88C CD2 CD247 CD96 EMB ETS1 FYN GNG2 GRAP2 IKZF3 INPP4B ITK KCNQ5 KLF12 LCK MLLT3 OPRM1 PITPNC1 PPP1R16B PRKCB PRKCH PRKCQ PTPRC PYHIN1 RASGRP1 RIPOR2 RUNX3 SAMD3 SKAP1 SLC38A1 SLFN12L STAT4 STK39 SYNE2 TC2N THEMIS TNIK TOX TSPAN5 ZEB1 ZFYVE28
Column: 41588_2025_2167_MOESM2_ESM.xlsx-TableS4-Unnamed_62

Genes (46): ADGRB3 ADGRL3 AFF3 CADM2 CSMD1 CTNNA2 CTNND2 DPP6 FBXL7 FGF14 GPM6A IL1RAPL1 KAZN KCND2 LHFPL3 LRP1B LRRC4C LSAMP MAGI1 MAGI2 MAP2 MDGA2 MMP16 NCAM1 NCAM2 NFIB NKAIN3 NLGN1 NLGN4X NOVA1 NPAS3 NRCAM NRXN1 NRXN3 NXPH1 OPCML PCDH15 PCDH9 PDZRN3 PTPRG PTPRZ1 SEMA5A SLC35F1 SNTG1 SOX5 SOX6
Column: 41588_2025_2167_MOESM2_ESM.xlsx-TableS4-Unnamed_63

Genes (48): ABCA1 ALCAM APBB1IP ARHGAP15 ARHGAP18 ARHGAP24 ATP8B4 BNC2 CD163 CPVL CTSB DLEU7 DOCK2 DOCK4 DOCK8 EPB41L3 F13A1 FMN1 FRMD4B FYB1 GLUL KCNQ3 LRMDA LYN MERTK MITF MS4A4E MSR1 NRP1 PLXDC2 PTPRC RAB31 RBM47 RGS1 RNF149 SAMSN1 SAT1 SLC11A1 SLC16A10 SLC1A3 SLC8A1 SLCO2B1 SPP1 SYK TBXAS1 TNS3 TPRG1 ZNF804A
Column: 41588_2025_2167_MOESM2_ESM.xlsx-TableS4-Unnamed_64

Genes (49): ADAMTS12 ADGRL4 ANO2 APBB2 ARHGAP29 CACNA1C CADPS2 CALCRL CALD1 CCDC102B CDH6 COL1A2 COL4A1 COL4A2 COL6A2 DLC1 DOCK9 EBF1 EMCN ERG FBXL7 FLT1 GALNT18 GUCY1A2 ITGA1 KIAA1217 LAMA4 LDB2 LHFPL6 MAGI1 MECOM MYO1B NFIB PDE3A PDE4D PLCB1 PLEKHG1 PRKG1 PRR16 PTPRB PTPRG PTPRK RAPGEF5 RBPMS ROBO1 SEMA5A SOX5 ST6GALNAC3 VWF
Column: 41588_2025_2167_MOESM2_ESM.xlsx-TableS4-Unnamed_65

Paper: PMC12081307 (part 2 of 2)
